Source: Rummagene, which extracts columns of genes from supplementary tables. Genes are given as human symbols even where the study used another organism, and not in the table's order.

Genes (2235): A2ML1, AADAC, AAMDC, AATF, ABAT, ABCA1, ABCA13, ABCA5, ABCB1, ABCB10, ABCB4, ABCB5, ABCB9, ABCC3, ABCC5, ABHD13, ABHD8, ABI1, ABL2, ABLIM3, ABO, ABR, ABTB1, ACAD11, ACADSB, ACADVL, ACER1, ACKR5, ACOT9, ACSF2, ACSM3, ACSS1, ACTR1A, ACTR1B, ACTR3B, ACTRT3, ACY1, ACYP2, ADAD1, ADAM10, ADAM19, ADAM2, ADAMTS20, ADAMTS6, ADCY7, ADD2, ADGRF1, ADGRG3, ADGRL3, ADH1B, ADK, ADO, ADORA3, ADPGK, AFF4, AFG2B, AFTPH, AGPAT4, AGRP, AHCYL1, AHNAK, AK1, AK2, AK3, AK8, AKAP1, AKAP12, AKAP8, AKR1B1, AKR1C1, AKR1E2, AKR7A2, AKR7A3, ALDH1B1, ALDH3A2, ALDH3B1, ALG1, ALG14, ALPL, AMDHD1, AMHR2, AMOTL1, AMPD2, ANGEL1, ANGPTL2, ANK1, ANK3, ANKMY1, ANKRD10, ANKRD22, ANKRD24, ANKRD27, ANKRD39, ANKRD40CL, ANKRD52, ANKRD55, ANLN, ANP32A, ANTKMT, ANTXR1, ANTXR2, ANXA1, ANXA2, ANXA7, AOPEP, AOX1, AP1AR, AP1B1, AP2A2, AP3S2, AP4B1, AP4E1, AP5S1, APAF1, APC, APEH, API5, APLF, APOD, APRT, AQP11, AQR, AREL1, ARF1, ARG2, ARHGAP29, ARHGAP35, ARHGAP5, ARHGEF10L, ARHGEF11, ARHGEF12, ARHGEF6, ARHGEF7, ARID1A, ARID1B, ARID5B, ARIH1, ARL2, ARL4A, ARL4C, ARMC8, ARMH1, ARMH3, ARNT, ARPC1B, ARPC5L, ARRB1, ARRB2, ARRDC1, ARRDC2, ARSB, ARX, ASAH2B, ASB10, ASB4, ASB6, ASH1L, ASPH, ASPHD1, ASXL3, ATAD5, ATF6, ATG7, ATL2, ATP13A4, ATP23, ATP5F1B, ATP5MC3, ATP5MK, ATP5PF, ATP6V1B1, ATR, AVEN, AVPI1, AVPR1B, AXL, B4GALNT3, BABAM1, BACC1, BACE2, BACH1, BAG1, BAGE, BAZ2A, BBIP1, BBLN, BCAN, BCL7A, BHMT2, BICDL1, BLOC1S6, BMI1, BMP1, BMP4, BMP7, BMP8A, BMS1, BOLA1, BORCS7, BPIFA1, BRD1, BRD10, BRI3, BRSK2, BRWD1, BTNL2, BUD23, C10orf88, C15orf61, C1QB, C1QC, C1R, C1S, C1orf210, C1orf216, C1orf56, C21orf91, C2orf72, C3AR1, C4BPB, C5orf24, C6orf141, C6orf163, C6orf58, C9orf43, CABP4, CABP5, CACNA1C, CACNA1D, CADM3, CADM4, CALCRL, CALHM2, CALM3, CALR, CAMK1, CAMK2G, CAMSAP1, CAMSAP2, CAPG, CARS2, CASC3, CASP12, CASP2, CASP5, CASP9, CATSPERG, CATSPERZ, CAV3, CBARP, CBL, CBLB, CBR1, CBX2, CBX5, CBX7, CBY1, CCDC110, CCDC14, CCDC148, CCDC171, CCDC186, CCDC197, CCDC198, CCDC34, CCDC51, CCDC59, CCDC6, CCDC8, CCDC93, CCL13, CCL21, CCL26, CCN1, CCND2, CCNDBP1, CCNE1, CCNG1, CCNJL, CCNY, CCPG1, CCR1, CCR9, CCSER2, CD101, CD109, CD14, CD163, CD22, CD276, CD300LG, CD37, CD3G, CD4, CD46, CD58, CD59, CD80, CDC14B, CDC16, CDC25A, CDC42, CDC42EP3, CDCA2, CDH16, CDIN1, CDK12, CDK13, CDK19, CDK2AP2, CDK4, CDK5RAP2, CDK8, CDKN2A, CDKN2C, CDPF1, CDS2, CEACAM21, CEBPD, CELA1, CELF2, CELF4, CENPH, CEP350, CEP70, CEP72, CERK, CERS3, CERS5, CFAP206, CFAP251, CFAP298, CFAP300, CFAP68, CFD, CHEK2, CHGB, CHI3L1, CHKA, CHL1, CHPF, CHRNB1, CHRNB3, CHST11, CHST15, CHST7, CIAO1, CIB1, CILK1, CISD1, CIT, CIZ1, CKAP4, CKB, CKLF, CLCN4, CLDN1, CLDN14, CLDN18, CLEC3B, CLGN, CLIP2, CLIP4, CLK3, CLN6, CLN8, CLTA, CLTB, CMKLR1, CMYA5, CNIH4, CNKSR3, CNNM2, CNNM3, CNOT1, CNPPD1, CNPY2, CNRIP1, CNTNAP2, COG2, COG3, COL12A1, COL4A3, COL4A6, COL6A5, COL6A6, COLEC12, COLGALT1, COMMD3, COMMD4, COMMD6, COPS2, COPZ2, COQ2, COQ4, CORO1A, COX11, COX15, COX18, COX6A1, COX8A, CPA5, CR1, CRAT, CREB3L4, CREBL2, CREG1, CRHBP, CRLF3, CRLS1, CRYL1, CSF2RB, CSNK1A1, CSNK1E, CSNK2A1, CSPP1, CSRNP2, CSRP1, CSTB, CTBP2, CTC1, CTDSPL, CTRC, CTSH, CTSK, CTSZ, CUEDC2, CWC15, CWC27, CWH43, CXCL12, CXCL14, CXCL16, CXCL2, CYB5R1, CYBB, CYFIP1, CYFIP2, CYP1B1, CYP27B1, CYP2U1, CYP39A1, CYP4A11, DAG1, DAGLB, DAZAP1, DBF4B, DCAF6, DCAF8, DCBLD2, DCTD, DDI2, DDR2, DDX21, DDX31, DDX50, DEFB129, DENND10, DENND1A, DENND4A, DENND4C, DENR, DEPP1, DET1, DGKH, DGKQ, DGLUCY, DHX32, DIABLO, DICER1, DIDO1, DIP2B, DIS3L, DISP1, DIXDC1, DKK1, DKK2, DLG4, DLGAP2, DLGAP3, DLK1, DLX1, DMAP1, DMWD, DNAAF1, DNAH1, DNAH11, DNAI2, DNAJC10, DNAJC17, DNAJC21, DNASE1L3, DNASE2, DNER, DNM1L, DOLK, DOP1B, DOT1L, DPF3, DPP3, DPP7, DPP8, DPY19L1, DPY19L3, DPY30, DPYSL2, DSC2, DSG2, DSTN, DSTYK, DTNA, DTWD1, DTX3, DUSP22, DUT, DYNLL1, E2F4, EAF2, EBF1, ECHS1, ECSCR, EDEM3, EEF2K, EFCAB12, EFCAB13, EFEMP1, EFNB3, EFR3B, EGR1, EHD1, EHMT1, EID1, EIF1AD, EIF2AK1, EIF2AK4, EIF2B4, EIF2S2, EIF3A, EIF3J, EIF4E2, EIF4EBP2, EIF5A, ELAC2, ELAPOR1, ELF1, ELF3, ELF4, ELFN2, ELOA, EMC4, EMC7, EME2, EMID1, EML2, EMP1, EMX2, ENSA, ENTR1, EPG5, EPHA10, EPHA4, EPHA7, EPHB2, EPRS1, EPS15, ERC1, ERCC5, ERCC6L2, ERG, ERICH5, ERLIN1, ERLIN2, ERMP1, ERO1B, ERP27, ESD, ESPL1, ESR2, ESYT1, ESYT2, ETFA, ETFDH, ETHE1, ETNK2, ETNPPL, ETV3, EVA1A, EVA1C, EVC, EVC2, EVL, EXOC7, EXOSC2, EXT2, EYA4, EZH1, F13A1, F2R, F2RL1, F2RL2, F7, FABP3, FABP4, FAM107B, FAM110A, FAM114A1, FAM117A, FAM149B1, FAM167A, FAM171A2, FAM177A1, FAM204A, FAM20C, FAM219B, FAM222A, FAM222B, FAM234B, FAM76B, FAM89A, FAM9C, FANCB, FANCM, FANK1, FBF1, FBLN1, FBP1, FBXL12, FBXL15, FBXL4, FBXO22, FBXO28, FBXO45, FBXO9, FBXW10, FBXW2, FBXW4, FBXW5, FCER1A, FCER1G, FCGR2A, FCGR2B, FCGR2C, FCHO2, FCMR, FCN3, FEZ1, FGD2, FGF12, FGF5, FGF9, FGFR1, FGFR2, FGFR4, FHIP1A, FHIP2A, FIBCD1, FIZ1, FLACC1, FLCN, FLII, FLOT2, FLT4, FLVCR2, FMNL3, FMO2, FN1, FNBP1, FNDC7, FOCAD, FOS, FOSB, FOSL2, FOXC1, FOXI1, FOXN2, FOXO6, FPGS, FPR3, FRA10AC1, FRAT1, FRMD5, FRRS1L, FSIP1, FTH1, FUBP1, FUT6, FXN, FYCO1, G3BP1, GAB4, GABRR2, GABRR3, GAD1, GALC, GALK2, GALNT12, GALNT15, GANC, GARIN4, GART, GAS2L1, GATA4, GATAD1, GATC, GCFC2, GCLM, GCNT1, GCNT7, GCOM1, GDPD1, GEMIN7, GEMIN8, GFRA2, GGA1, GGACT, GGT5, GGT7, GH1, GHDC, GHITM, GID4, GIMAP5, GIMAP6, GINS1, GINS4, GK3, GLA, GLDN, GLMP, GLP1R, GLRB, GLRX, GLRX3, GLS2, GLTP, GLUD1, GLUD2, GLUL, GMFG, GNA14, GNAI3, GNAS, GNB2, GNG12, GNPTAB, GNPTG, GOLGA1, GOLM2, GORAB, GP5, GPAM, GPATCH4, GPBP1, GPC5, GPD2, GPER1, GPM6A, GPM6B, GPNMB, GPR107, GPR108, GPR146, GPR155, GPR157, GPR180, GPR82, GPR88, GPRC5B, GPX1, GPX4, GPX8, GRAMD1A, GRAMD4, GREM2, GRHL1, GRIN1, GRIN2D, GRK3, GSN, GSTA4, GTF2H1, GTF3A, GTPBP4, GUSB, GYG1, GYPB, H2AC25, H2BC17, HABP4, HACD3, HACD4, HACL2, HAGH, HAO2, HBB, HBEGF, HBP1, HBS1L, HCK, HCLS1, HDAC1, HDDC3, HDHD3, HECTD2, HEG1, HELQ, HEMK1, HEMK2, HENMT1, HEPH, HERC1, HERC4, HES2, HEXA, HEXB, HEXIM2, HEY2, HGS, HGSNAT, HHIP, HIF1AN, HINT2, HIPK1, HIVEP3, HLA-DOA, HLA-DPA1, HLF, HM13, HMGB1, HNMT, HNRNPA0, HNRNPA1, HNRNPD, HNRNPF, HNRNPR, HOMER1, HOMER3, HOXA4, HOXA7, HOXC13, HOXD13, HOXD3, HPCAL1, HPD, HPGDS, HPS1, HPS3, HPS6, HPSE, HPSE2, HS1BP3, HS3ST1, HS3ST2, HS6ST1, HSD3B7, HSDL2, HSF2, HSP90AA1, HSP90AB1, HSPA12A, HSPA1L, HSPA8, HSPBAP1, HTATIP2, HTN3, HTR2B, HTR7, HYAL1, IAH1, ICAM3, ICAM5, ICMT, ID2, IDE, IDUA, IER2, IER3, IFNA14, IFNA21, IFNA5, IFNAR1, IFNG, IFNGR2, IFT25, IGF1R, IGF2BP1, IGFBP3, IGFBP5, IGHMBP2, IGIP, IGL, IGSF5, IGSF6, IKZF4, IKZF5, IL10RA, IL13RA1, IL15, IL1R1, IL1R2, IL1RAPL2, IL20RA, IL27RA, IL2RA, IL36RN, IL7, ILRUN, IMP3, IMP4, IMPA2, IMPACT, INF2, INHBA, INO80, INPP4A, INPP5F, INPP5K, INTS14, IPPK, IQCF3, IQGAP1, IRAK1, IRF2BPL, IRF6, IRS1, ISCA1, ITGA2, ITGAX, ITGB1BP1, ITGB2, ITGB3, ITGB4, ITGB5, ITIH1, ITIH4, ITPK1, ITPRID2, ITSN2, JADE3, JAK2, JAKMIP2, JOSD1, JPT1, KANK1, KATNBL1, KBTBD2, KCMF1, KCNA5, KCNG3, KCNJ12, KCNK6, KCNN1, KCNQ1, KCNQ3, KCTD1, KCTD16, KEAP1, KEL, KHDC1, KIAA0040, KIAA0930, KIAA1217, KIF12, KIT, KITLG, KLF11, KLF13, KLF4, KLF6, KLF9, KLHDC7B, KLHDC8A, KLHL2, KLHL22, KLHL24, KLHL29, KLHL4, KLRD1, KLRG2, KMO, KMT5A, KRCC1, KRI1, KRT7, KRT75, KYNU, LACTB, LAMA4, LAMC3, LAMP1, LAMP2, LAMTOR2, LAMTOR4, LAPTM5, LARGE1, LARGE2, LARP1B, LARP4, LARP4B, LBR, LCN2, LDAH, LDB3, LETM2, LGALS14, LGALS3, LGALS8, LGALS9, LGTN, LHX6, LILRA2, LIM2, LIME1, LINGO3, LINS1, LIPA, LIX1L, LLGL1, LMBR1L, LMLN, LMTK3, LONRF2, LONRF3, LRATD2, LRIG3, LRMDA, LRP6, LRPAP1, LRRC2, LRRC20, LRRC28, LRRC43, LRRC57, LRRFIP1, LRRFIP2, LRRN2, LRRN4CL, LSAMP, LSM11, LSM5, LSR, LTF, LUC7L, LUM, LY86, LYN, LYPLAL1, LYST, LZTS1, MAB21L4, MACF1, MAF, MAFF, MAGEA10, MAGED2, MAGI2, MAGI3, MAGIX, MAMDC2, MAN1A2, MAN1B1, MAN2C1, MANEA, MANEAL, MAP2, MAP2K1, MAP2K5, MAP3K13, MAP3K20, MAP3K3, MAP3K7, MAP3K7CL, MAP3K8, MAP3K9, MAP4K4, MAP7, MAP7D1, MAP9, MAPDA, MAPK1, MAPKAP1, MAPKAPK2, MARCHF2, MARCO, MATN1, MAVS, MB21D2, MBP, MCF2L, MCMBP, MCOLN1, MCTP2, MCTS1, MCUB, MDGA1, MDGA2, ME2, MED23, MED28, MEDAG, MEF2C, MEGF10, MEGF9, MERTK, MESP1, METRNL, METTL13, METTL6, MFGE8, MFN1, MGLL, MIB1, MICALL1, MICALL2, MID1, MINAR1, MINDY2, MINK1, MIX23, MKLN1, MLEC, MLLT6, MLX, MMD, MMP2, MNDA, MOAP1, MORC2, MOSMO, MOSPD3, MPG, MPHOSPH9, MPP2, MPP7, MPZL3, MR1, MRAS, MRGPRX2, MRI1, MRPL35, MRPL4, MRPL43, MRPL46, MRPL55, MRPS21, MRPS5, MRRF, MS4A1, MS4A4A, MS4A6A, MSANTD3, MSRB2, MTFMT, MTG2, MTHFD1L, MTHFD2L, MTMR11, MTMR6, MTOR, MTPAP, MTRF1, MTUS2, MUS81, MXI1, MXRA5, MYBBP1A, MYCBPAP, MYCN, MYEF2, MYLK3, MYO1D, MYO5B, MYOZ2, MYOZ3, MYRF, MYSM1, MYT1, MZF1, N4BP1, NAA38, NAA40, NABP1, NACA, NACC2, NAGA, NAGK, NAIF1, NANOS1, NAPEPLD, NAPRT, NATD1, NAXE, NBPF10, NBPF3, NCAM1, NCBP1, NCEH1, NCF2, NCOA2, NCS1, NDE1, NDRG1, NDST1, NDST2, NDUFAF1, NDUFAF7, NDUFC2, NDUFS2, NDUFV3, NEBL, NECAP2, NEDD1, NEDD4L, NEK1, NELFB, NEMP1, NENF, NEUROG2, NF2, NFATC2IP, NFKB2, NFX1, NFYA, NGDN, NGEF, NIBAN2, NINJ2, NINL, NIPA1, NIPSNAP3A, NIPSNAP3B, NLGN4Y, NLRP1, NLRP5, NLRP9, NME1, NMRK1, NNMT, NOB1, NOC2L, NOL3, NOM1, NOP10, NOP14, NOP56, NPAS3, NPC1, NPDC1, NPFF, NPL, NPR2, NPY1R, NQO1, NR2F2, NR4A2, NRAP, NRBF2, NRBP1, NREP, NRG1, NRG4, NRL, NRXN3, NSUN4, NT5C1A, NT5DC3, NT5E, NTAN1, NTAQ1, NTHL1, NTMT1, NTRK3, NUB1, NUDT5, NUDT6, NUP98, NXF2, NXPE1, NYAP1, OASL, OCA2, ODAD3, OPN3, OR1J2, OR2S2, OR51E2, OSBPL10, OSBPL7, OSCP1, OSMR, OSR2, OTOS, OTUB1, OTUD1, P2RX7, P2RY4, P3H4, P4HB, P4HTM, PABIR2, PABIR3, PACC1, PAICS, PAK2, PANK1, PAPPA, PAPPA2, PAQR5, PAQR9, PARD3B, PARD6B, PARL, PARP3, PARP4, PARP6, PARVA, PARVB, PASK, PATJ, PATZ1, PAX2, PAX3, PAXBP1, PAXX, PBLD, PBX2, PCCB, PCDH12, PCDHA3, PCDHB1, PCDHB12, PCDHGA1, PCGF1, PCGF5, PCID2, PCIF1, PCMTD2, PCNT, PCP4, PDE4A, PDE8A, PDE9A, PDGFA, PDGFRA, PDLIM1, PDLIM2, PDRG1, PDXK, PDZD8, PEPD, PEX10, PEX6, PF4V1, PFDN5, PFKFB4, PFN2, PHC2, PHF11, PHKA2, PHKG2, PI4K2A, PIAS2, PIAS3, PIDD1, PIGO, PIGR, PIGU, PIGX, PIK3C2A, PIK3CB, PIK3CD, PIK3R1, PIK3R3, PIM1, PIN1, PIP4K2A, PIP4K2C, PITPNA, PITX1, PKIG, PKN1, PLA2G1B, PLAGL1, PLAGL2, PLCG2, PLEKHF2, PLEKHM1, PLEKHM2, PLGRKT, PLIN1, PLIN2, PLIN5, PLK5, PLPP2, PLPP3, PLTP, PLXNB2, PLXNC1, PM20D2, PMAIP1, PMP22, PMS1, PMVK, PNKP, PNLIPRP2, PNMA6A, PNN, POFUT2, POGLUT1, POLD3, POLDIP3, POLG, POLH, POLR3F, POLR3H, POLRMT, POMT1, POU2F1, POU6F2, PPA1, PPARD, PPBP, PPIB, PPID, PPIH, PPIP5K1, PPM1F, PPM1M, PPP1CC, PPP1R12C, PPP1R13B, PPP1R16B, PPP1R35, PPP3CB, PPP4R1, PPTC7, PRAMEF11, PRDM1, PRDM4, PRELP, PREX2, PRKCD, PRM1, PRMT2, PRMT6, PRND, PROP1, PRORP, PROSER3, PROX1, PRPF18, PRPH, PRR13, PRR14, PRR15, PRR16, PRRX1, PRXL2B, PRXL2C, PSAP, PSD3, PSG2, PSKH2, PSMA4, PSMD2, PSMD3, PSMD4, PSMD5, PSMD6, PSMD9, PSMG1, PSMG4, PTEN, PTGDS, PTGES3, PTP4A1, PTPN11, PTPN18, PTPN2, PTPN21, PTPN3, PTPRE, PUS7L, PWWP2A, PYGL, PYY, QKI, QPCT, QTMAN, RAB17, RAB20, RAB26, RAB29, RAB34, RAB3B, RAB3GAP2, RAB3IP, RAB5C, RAB6B, RAB8B, RABGAP1, RAC1, RAC2, RAD23B, RALGAPB, RANBP3L, RAP1GAP, RAP2A, RAP2C, RAPGEF1, RAPGEF5, RAPH1, RARRES1, RASGEF1A, RASGRF2, RASGRP3, RASSF9, RBAK, RBBP6, RBCK1, RBL1, RBM12B, RBM14, RBM17, RBM25, RBM4, RBM8A, RBMS2, RBP1, RC3H1, RC3H2, RCBTB1, RCE1, RDH13, RER1, RETSAT, RFC5, RFK, RFX5, RFX7, RGL2, RGL3, RGMB, RGN, RGS12, RGS19, RHEB, RHOA, RHOB, RHOBTB1, RHOJ, RIC3, RIDA, RIF1, RILPL1, RIOK2, RIPOR2, RMC1, RMDN2, RMDN3, RMND1, RMND5A, RMP64, RNASEH1, RNASEK, RNF10, RNF103, RNF17, RNF19B, RNF215, RNF216, ROPN1B, ROR2, RORA, RP9, RPL23, RPL31, RPLP1, RPN2, RPRD1B, RPRD2, RPRM, RPS14, RPS6KB2, RPS6KC1, RRAGB, RRBP1, RRP12, RSF1, RSU1, RTL5, RTN1, RTP1, RTP5, RUBCN, RUBCNL, RUFY2, RUNX2, RWDD2B, RXRA, S100A4, S100A8, SALL4, SAP30L, SAR1A, SASH3, SAT1, SAT2, SBF1, SCAI, SCAMP2, SCARA3, SCARB1, SCCPDH, SCGB3A2, SCN1B, SCO2, SCRN3, SDF4, SEC11A, SEC14L4, SEC14L5, SEC16A, SEC23IP, SEC24C, SEC61A2, SEC62, SECISBP2L, SEL1L, SELENOH, SELENOM, SELENOS, SEMA4D, SEMA5A, SEMA6B, SENP5, SERF2, SERP1, SERPINB9, SERPINE1, SERPINF1, SERPING1, SESN2, SETD7, SETX, SF3B3, SFI1, SFR1, SFXN3, SH2B1, SH2D3C, SH3BGRL3, SH3GLB2, SH3KBP1, SHLD2, SHROOM3, SHTN1, SIK2, SIK3, SIKE1, SIMC1, SIPA1L1, SIRAL2, SIRT1, SIRT7, SIX2, SIX3, SKIDA1, SLA, SLAMF8, SLC11A2, SLC12A6, SLC13A3, SLC15A3, SLC15A4, SLC16A1, SLC16A7, SLC17A8, SLC19A1, SLC1A1, SLC1A2, SLC22A15, SLC22A25, SLC22A3, SLC25A11, SLC25A19, SLC25A3, SLC25A40, SLC25A43, SLC26A9, SLC28A2, SLC29A3, SLC2A12, SLC2A3, SLC2A4RG, SLC2A5, SLC31A1, SLC35A4, SLC37A1, SLC37A2, SLC43A1, SLC44A1, SLC44A4, SLC47A1, SLC49A4, SLC5A3, SLC5A5, SLC66A2, SLC66A3, SLC67A2, SLC7A7, SLC7A8, SLC8A1, SLC8B1, SLC9A7, SLC9A8, SLC9D1, SLCO1A2, SLCO2B1, SLF2, SLTM, SMAD4, SMARCD2, SMC3, SMC4, SMG7, SMIM14, SMIM29, SMIM8, SMOC1, SMPD1, SMTN, SMYD1, SMYD3, SMYD5, SNAP23, SNAP25, SNRPB2, SNTA1, SNTB2, SNU13, SNUPN, SNX10, SNX20, SNX22, SNX27, SNX4, SNX5, SNX6, SNX8, SOCS3, SOD1, SORBS2, SORBS3, SORD, SORT1, SOS2, SOX13, SOX8, SP6, SPACA1, SPART, SPATA2, SPATC1L, SPATS2, SPATS2L, SPECC1, SPG11, SPG21, SPHK1, SPHKAP, SPINT1, SPIRE1, SPMIP8, SPMIP9, SPN, SPON2, SPOPL, SPPL2A, SPRY2, SPRY4, SPRYD3, SPRYD7, SPSB3, SPTAN1, SPTB, SPTBN1, SPTLC1, SQOR, SRCAP, SREK1IP1, SRGAP2, SRGAP2C, SRPX, SRRM2, SRSF3, SRSF8, SRSF9, SSBP2, SSBP3, SSH3, SSR2, SST, SSX1, ST8SIA2, STAB1, STAMBPL1, STAT5B, STEAP3, STIM1, STIP1, STK10, STK17A, STK24, STK35, STMN2, STMP1, STON1, STPG4, STX10, STX16, STX18, STX7, STX8, STXBP4, STXBP5, SUB1, SUGP2, SULT1E1, SUOX, SUSD2, SUSD4, SYK, SYNE1, SYNJ1, SYNPO, SYT11, SYT7, SYTL4, TACC1, TACC2, TAF12, TAF4B, TAGLN2, TARBP2, TARS3, TBC1D16, TBC1D2, TBC1D22A, TBC1D23, TBC1D2B, TBCA, TBK1, TBL1XR1, TBX20, TBX3, TBXA2R, TCAF1, TCAF2, TCAIM, TCF7L1, TCIM, TCIRG1, TCN2, TCP1, TCP11L1, TDP1, TDRD3, TEAD1, TEAD2, TECR, TEDDM1, TENT2, TENT5A, TEP1, TEX15, TEX9, TFCP2L1, TFF3, TFG, TFR2, TG, TGFB1I1, TGFB3, TGFBRAP1, TGIF1, TGOLN2, THAP11, THAP4, THBS1, THEM4, THOC2, THOC5, TIA1, TIAL1, TIAM1, TICAM1, TIGD7, TIMP2, TIMP4, TJP1, TM4SF4, TM9SF3, TMA16, TMBIM1, TMCO4, TMED3, TMED5, TMEFF2, TMEM121, TMEM126A, TMEM134, TMEM135, TMEM141, TMEM161B, TMEM170A, TMEM174, TMEM179, TMEM185A, TMEM190, TMEM219, TMEM221, TMEM230, TMEM37, TMEM50A, TMEM50B, TMEM63C, TMEM64, TMEM98, TMOD2, TMOD3, TMPO, TMTC2, TNFRSF4, TNFSF10, TNFSF4, TNIP1, TNIP2, TNKS2, TNNI3K, TNR, TNRC18, TNS1, TOM1L1, TOR1A, TP53BP1, TPCN1, TPP2, TPRG1L, TRABD, TRAF3IP3, TRAFD1, TRAIP, TRAK1, TRAK2, TRAPPC2L, TRAPPC6A, TRDN, TREM2, TRH, TRIAP1, TRIB1, TRIM11, TRIM14, TRIM25, TRIM29, TRIM32, TRIM36, TRIM37, TRIM4, TRIM45, TRIM69, TRIO, TRIP10, TRIP4, TRIP6, TRMO, TRMT10A, TRMT9B, TRPC4, TRPM7, TRPV2, TSHR, TSHZ2, TSLIG3B, TSPAN13, TSPAN17, TSPAN4, TSPO, TSTD2, TTBK2, TTC39C, TTC4, TTC7A, TTLL1, TTLL2, TTLL4, TUBA3D, TUBGCP2, TUBGCP4, TUBGCP5, TUT4, TUT7, TWIST1, TXN, TXNDC2, TXNRD3, TYK2, TYRO3, TYROBP, TYW1, U2AF1L4, UAP1, UAP1L1, UBA5, UBAC1, UBAC2, UBALD2, UBE2D1, UBE2F, UBE2G1, UBE2N, UBE2NL, UBE2Q1, UBE3A, UBIAD1, UBL7, UBOX5, UBQLN1, UBR1, UBR4, UBXN4, UCN3, UCP2, UFSP2, UGDH, UGP2, UGT2A3, UHRF2, ULK2, UNC45A, UNC5B, UNC93B1, UPF3A, UPP1, URM1, UROS, USB1, USE1, USP16, USP20, USP32, USP48, USP8, VAMP1, VAMP4, VANGL1, VARS2, VASH1, VAT1, VAT1L, VAX2, VEPH1, VIM, VIPR2, VIRMA, VKORC1L1, VLDLR, VMA12, VMO1, VMP1, VNN1, VOPP1, VPS18, VPS26C, VPS4A, VRK2, VSIG4, VSTM2L, VTA1, VTI1A, VWA1, VWA5B1, VWA5B2, WAC, WARS2, WASF2, WASF3, WASHC4, WBP11, WBP1L, WDR1, WDR13, WDR19, WDR44, WDR45, WDR77, WDR81, WDR87, WDR91, WDSUB1, WFDC11, WFDC9, WFIKKN2, WHAMM, WIPF1, WIPF2, WRAP73, XAF1, XKR8, XPA, XPO4, XRN1, XRRA1, YEATS4, YIF1B, YME1L1, YY2, ZBED5, ZBTB10, ZBTB18, ZBTB39, ZBTB4, ZBTB46, ZBTB7A, ZBTB9, ZC3H15, ZCCHC3, ZCRB1, ZDHHC20, ZEB2, ZFAND2B, ZFAND5, ZFAND6, ZFP36, ZFP82, ZFP90, ZFYVE19, ZIK1, ZKSCAN1, ZMAT5, ZMYND8, ZNF10, ZNF100, ZNF117, ZNF124, ZNF134, ZNF138, ZNF14, ZNF141, ZNF148, ZNF160, ZNF18, ZNF208, ZNF223, ZNF25, ZNF253, ZNF254, ZNF266, ZNF273, ZNF280D, ZNF320, ZNF333, ZNF33B, ZNF343, ZNF354B, ZNF362, ZNF384, ZNF395, ZNF396, ZNF415, ZNF418, ZNF423, ZNF426, ZNF43, ZNF439, ZNF445, ZNF473, ZNF484, ZNF493, ZNF506, ZNF511, ZNF514, ZNF518A, ZNF521, ZNF540, ZNF548, ZNF551, ZNF569, ZNF577, ZNF578, ZNF579, ZNF606, ZNF608, ZNF610, ZNF615, ZNF624, ZNF626, ZNF639, ZNF641, ZNF649, ZNF658, ZNF665, ZNF671, ZNF677, ZNF681, ZNF682, ZNF689, ZNF7, ZNF701, ZNF708, ZNF710, ZNF713, ZNF764, ZNF765, ZNF77, ZNF783, ZNF821, ZNF827, ZNF844, ZNF85, ZNF850, ZNF879, ZNF93, ZNHIT2, ZP2, ZSCAN1, ZSCAN25, ZSCAN29, ZSWIM1, ZSWIM3, ZSWIM7, ZWILCH, ZXDC, ZYG11A
Column: pone.0103744.s005.xls-ACC-genes-symb
Caption: IGF2-high and IGF2-low ACC and we searched for pathways enriched in differentially expressed genes (**Table S3**)  Results of transcriptomic studies on tumors. ACC-genes worksheet bar: from the transcriptome study already published (21), genes with significantly different expression between IGF2-low and IGF2-high ACC were determined using Limma T-Test. Green: genes significantly more expressed in IGF2-high ACC. Red: genes less expressed in IGF2-high ACC. A list of the genes without significantly different expression is available upon request. GM: Geometric Mean (log2). FC: Fold Change (log2). ACC-pathways worksheet bar: Pathways with enrichment in IGF2-high or IGF2-low ACC. Green: genes significantly more expressed in IGF2-high ACC. Red: genes less expressed in IGF2-high ACC. In the “Summary” column, enrichment of the pathway with genes up or down regulated in IGF2-low ACC is shown. A list of the pathways without enrichment in IGF-high or IGF2-low ACC is available upon request.(XLS)  Click here for additional data file

Paper: PMC4121173 (part 2 of 2)
